Paper: PMC5892923
Gene lists read by software from the paper's tables and supplementary files (Rummagene). Names were converted to human gene symbols, whatever the organism studied; row order is not kept.

Column: pone.0195639.s003.xlsx-Table_S3-Gene_name
Caption: were down regulated (GFAP, HNRNPK, CPNE6, CRYAB, GNAO1, PHYHIP, HNRPDL, ALDH2, GAPDH and LASP1) (**S1 Table**)  146 Proteins of interest, representing 397 protein isoform SOIs.Notes: Number indicates the number of isoforms (spots) of the identified protein, using bin-averages for fold change values. (‡)—indicate a spot with an ambiguous MS identification (see supplementary material for details and definitions). (†)–indicates a spot where the observed MW does not agree with expected MW, implying a gene product modification. ↑ and ↓ indicate a spot with statistically significant up and down regulation, respectively. t-test p-value <0.05 (a) and < 0.005 (b). Patient FC color: dark green ≤ (-1.5), light green ≤ (-1.25), (-1.25) < white < 1.25, orange ≥ 1.25, red ≥ 1.5.(XLSX)  Click here for additional data file
Genes (140): GAPDH GSTM2 CRYAB NAPB UGP2 CNTN1 CAT TUBA1A YWHAE VCL PRDX2 HK1 NEFL DPYSL5 HBB ACTR3B MPI CALR PPME1 VDAC2 MAP2 CA1 PLCB1 SERPINA1 NSFL1C QDPR CDK5 HSP90B1 HNRNPDL OGDHL ALDH2 SOD1 ENO1 ATP6V1A FGB APOA1 A2M USP5 TPM1 PPP3CA TF ALDH4A1 PRDX5 HSPH1 A1BG ALDH6A1 HSPA12A ALDH1A1 TAGLN RAD23B CPNE6 CCT5 SIRT2 TPM2 CKB ALDH1L1 YWHAZ SERPINA3 SNAP25 SNAP91 TPPP ACTR3 ALDOC CLTC BLVRB VAMP2 LASP1 PTPA EZR ANXA11 ANXA5 HNRNPK MAPRE3 SYN2 INA SERPINB9 CCT3 SCN2A LRSAM1 ACO1 DNM1 VCAN CP STMN1 ANXA6 SNCA PHYHIP APOD NSF NAPA SYT1 DPYSL2 CA2 BDH2 HNRNPC VDAC1 TUBA1C TUBA1B ANXA1 TMOD2 PSMC6 ANXA2 KIF5C FGG STXBP1 PKM IDH3A CTNNA2 PPP3R1 NEFM CFL1 HSPA2 PCMT1 PYGB SYN1 DPYSL4 CRYM TAGLN2 GOT2 FABP5 DSP GNAQ UBE2N DNM1L PHYHIPL CAPG YWHAB GNAO1 APRT ORM1 GC EEF1G HSPA8 ATP5F1A RAP1GDS1 ALB GDI1 CRMP1 UBA1 HP

Column: pone.0195639.s006.xlsx-Table_S4-Gene_MS_found
Caption: in S2 Table, and on MS identification of SOIs by Mascot, as provided in **S4 Table**  Spots of interest Mascot search information.This table provides Mascot search information of identified proteins. Four levels of identification are used and each one coded by a label: i) '$': identification by MS of a single protein with multiple peptides or the spot has been identified by Western blot. ii) '*': identification of the spot inferred from MS and/or 2D-PAGE information indicate only one potential protein. iii) '/': identification of the spot inferred from MS and/or 2D-PAGE information indicate more than one potential protein. iv) the protein in the spot cannot be identified or predicted by our techniques.(XLSX)  Click here for additional data file
Genes (185): CTNNA2 PPME1 VCL NDRG2 ALDH1A1 LRSAM1 ORM1 APOE SYT1 IDH2 SERPINA3 CDK5 TAGLN2 PHYHIP NAPB TF CPNE6 ACTG1 CCT5 GDI1 ACO1 HSPA8 ACTA2 MAP2 ARF3 HSPH1 TPM1 EZR NAPA PRDX2 GFAP NSFL1C HSP90B1 CAPG HK1 CTNNB1 NCDN PTPA NIPSNAP2 PDCD6IP TUBA1B RAD23B LASP1 INA BDH2 SNAP91 DPYSL2 HNRNPC CCT7 RAB2A EEF2 PLCB1 SH3GL2 SYN1 TUBA1C IDH3A ATP6V1A BLVRB SERPINB9 HNRNPK MPI CRYM CP TUBA8 A2M VDAC1 PCMT1 GSTM2 CAND1 NSF DPYS NEFL CRMP1 GNB5 USP5 CA1 TMOD2 CNTN1 SNCA CAT ACTR3B CRYAB ANXA11 TUBA4A PSMD1 FGB SNAP25 DLST ANXA5 GC VDAC2 TUBA3E CLTC DNM1L CKMT1B HBA1 PPP2R1A TPPP SOD1 RAP1GDS1 TPM2 TAGLN ALDH2 ANXA6 APOA1 HSPA2 FARSA PSMC6 GNAO1 STMN1 HNRNPDL CNDP2 DLG3 ENO1 HSPA12A PHYHIPL YWHAB SERPINA1 CCT3 ALDH4A1 VAMP2 ARPC5L KIF5C SEPTIN8 STXBP1 ACTB FGG ALDH6A1 VCAN SH3GL3 DPYSL4 CCT8 TUBA1A GAPDH DNM1 ALB ALDOC WASF1 PGAM1 ATP5F1A HP HSPA4L UBFD1 QDPR SELENBP1 MAPRE3 CA2 PRDX5 SYN2 GOT2 YWHAZ CFL1 MDH1 SIRT2 YWHAE NEFM APOD PYGB SCN2A GET3 A1BG AK1 EEF1G RNPEP CKB UGP2 ARF4 DPYSL5 GNAQ NRBP1 PKM PSMC1 UBE2N PPP3CB UBA1 FABP5 AKR7A2 DSP HBB CALR ANXA1 GANAB ACTR3 YARS1 APRT
